Gene lists read by software from the paper's tables and supplementary files (Rummagene). Names were converted to human gene symbols, whatever the organism studied; row order is not kept.

Genes (82): WNK4, LTF, PPDPF, MLLT3, RBPMS2, ZNF233, IL32, LAT, HHLA2, TPRG1, FYN, CD68, TRPM4, LRRC61, PPP1CB, MFGE8, OSBPL10, SCIN, FANCC, SIPA1L1, ASTN2, KCNN3, ADGRE2, SGCE, TFAP2A, WAS, CD37, TNFRSF9, CAST, EYA1, TP63, CFAP144, MEX3D, CERCAM, DNAH14, ARHGAP8, SLC46A1, CFAP20DC, ADGRE3, EXOC6, ASXL1, PROCR, WDR72, CSF1R, ABCA10, CHST2, RNF43, FDFT1, PSD3, TSGA10, GAS2, ULBP2, PDGFA, RABGAP1L, GABBR1, TTYH3, TMEM54, FGF13, TFPI2, KANK1, TP73, LPAR6, CBR3, HACD1, PRR5, CD53, TSC22D3, AXL, RXFP1, GREB1, DDX43, BMAL1, ESYT2, FLT1, BSG, ITGAD, ETS1, PRR5-ARHGAP8, SPAG17, RALGDS, SLC60A1, MYL6
Column: oncotarget-07-2889-s004.xls-Feuil1-Supplementary_table_3_AEU_events_shared_by_AZA-_and_AraC-resistant_cells

Genes (281): LRG1, SECTM1, TMEM71, VSTM4, NHSL2, ARHGAP35, ITGAX, MECOM, SYNE2, RASGRP3, CDHR1, SLC18A2, COL24A1, CX3CR1, WDR74, SLC2A5, DNAJC25-GNG10, RAPH1, GABRB1, SEMA4A, CLEC7A, RPL30, DCP1B, PLCD4, EYA1, GOLIM4, SV2A, JAG1, ENTPD1, DSE, TMEM263, PPFIA4, ABCC1, SDK2, IL16, MLLT11, GABBR1, MEIS1, DEF8, RNASE4, SYK, TP53BP1, RIOK1, NQO1, SARS2, RTN1, FAM13A, SASH1, PADI4, SLCO4C1, ESYT2, PUM3, TNFRSF10C, DNAAF4, TNFSF10, TBC1D5, HDAC4, AIG1, SUSD3, CCNJL, RGL4, STRA6, RBM47, CTSH, POLR3A, SEMA6B, GSTP1, NUMB, DDX49, FPR2, CLASP2, LARP4, FRMD4A, DENND5B, MYADM, ADGRE3, FOXC1, KLHL13, PLEKHO1, ICAM3, LTBP1, ZNF385D, AGK, TOMM40, TBC1D30, DUOXA1, HDAC9, GABPB1, PRCP, SNX20, RGL3, PLCH1, NCOA7, PEMT, PSD3, PDCD4, SLC44A2, AIF1, ITGAD, TRIQK, FAIM, AADAT, MYCN, ANKRD55, PXDN, POLR1C, PTPRS, DENND2C, CALM3, AUH, MRPS28, DOK3, AP1S2, SCIMP, MPDU1, ERLEC1, PARP11, PRKCZ, ITGA9, FCGRT, THEM4, GALNS, RXFP1, CACNB1, LCP1, ZNF585B, KCNMB4, PHLDA1, CDH23, KATNBL1, CAPN3, FBXL13, PNPLA2, PRR5-ARHGAP8, RPL10, PLEKHG3, MPZL3, ZNF880, IL18, FOXRED2, FARP2, CDA, BCR, IDS, HACD1, RNLS, POGLUT3, RNF150, LSP1, LRRC61, NBEA, SERPINA1, HSPA8, RGS14, KIAA0513, SCOC, TMEM150C, ENSA, TRPM2, LAPTM4B, TP53, HAL, AFAP1, RUNX2, ENAH, CASP8, CXADR, JUP, ARHGAP8, CD101, UPF2, RASGRP4, TACC2, SLC49A4, ALOX5, LTF, TAPT1, ARPC2, LILRB2, GK, ACTB, BCORL1, PIK3R2, RCVRN, CYP27A1, ELP3, RAB11FIP4, PPP2R1B, NLRC5, PDE4D, PADI2, DOCK1, HGF, ZNRF1, ARHGAP9, NABP1, WHRN, H4C16, AGTPBP1, PRG2, CLEC17A, ANXA3, AOAH, ATP1B1, ZMYND11, S100A4, SIGLEC9, MPHOSPH9, CYTIP, TMTC2, TP53I11, COBLL1, FCGR2B, TMEM91, DYNLT5, SVIL, SLC44A4, MPZL2, CXCR2, IL17RC, SLC11A1, PLB1, TFEC, ATP5MC2, CD4, TM9SF2, ZNF534, SYNJ2, TGM2, NRG4, RAB6B, YBX2, DPP6, NCALD, JADE3, F3, OLR1, SULF2, KRT10, PPP1R8, VSIR, SLC26A6, ATP10A, PTAFR, PTPN14, IL1B, PFKM, MAGED1, BMAL1, KTN1, FCN1, DOCK8, SLCO5A1, BIN2, TMC8, PLAG1, IL18R1, PCBP3, CLTA, LILRA1, JAML, DNAJC25, AP1S3, BBS5, TP73, MTCL2, ST6GALNAC3, CSF3R, MAPK3, ITGB2, HSPD1, LST1, FSCN1, FLT3, PRR5, RNF24, CBR1, KCNQ1, LILRA2, CIAPIN1, TXK
Column: oncotarget-07-2889-s010.xlsx-Feuil1-Supplementary_table_9_AEU_events_shared_by_AZA-resistant_cells_and_fresh_AML_samples
Caption: and SG3 samples. For SG1 samples, 6, 560 AEU events were identified across 2, **9**

Genes (181): LPCAT4, SLC23A3, PTK2, DIAPH3, PRKACB, NBN, CYRIA, NFKBIA, SRPK2, WRAP73, PCDHGB1, LRWD1, PCDHGA7, AKR1B1, ACRBP, CSPP1, ZNF827, LRRC61, PCDHGA1, FHL2, EPB41L2, RPL32, MCF2L2, MTG2, PHC2, CR1L, CD96, PCDHGB4, SPARC, SMARCA2, CDK8, GAS2, RHCE, PREX2, ABCA10, IL2RA, PDE9A, NOL12, IL1R1, PKD1L2, ACSL1, RGCC, VMA12, ARAP3, TRIO, ZNF432, GIT1, HMGA1, DYSF, PSD3, PSMB5, PCDHGA6, PPFIBP2, TBCK, ENAH, CAST, VEZT, POFUT3, ZNFX1, RBM47, STXBP5L, AKT3, RYR2, FXYD5, THBS4, ZBTB10, TPM2, SARM1, DDHD1, DISC1, SYCP2, PHACTR2, PDE4D, DAPK1, TMEM97, PCDHGB2, DLG4, LRP6, CCNL1, SLC27A2, SLC37A1, PI4K2A, FAXDC2, NIPSNAP1, SLC5A12, EVC, ITGAD, PCDHGA5, DTNA, CENPE, ROBO3, SLC49A4, PALB2, PTCH1, LTBP1, STARD9, SLC6A8, DOCK3, SOX6, CTDSPL, SPATA1, MTPAP, TRIOBP, PMP22, ACOT9, DNM1, GABBR1, CUBN, SLC9A1, ZBTB20, RHOH, CARMIL2, CD55, CERK, ZNF521, LONRF3, FIRRM, PCDHGA8, KREMEN1, ABCG2, INTS3, SHCBP1, TF, HACD1, IFITM3, PCDHGA2, INPP4B, SEC31B, CBLB, PCDHGA3, KIF13A, SPCS3, NFKB2, LTF, TANC1, E2F5, MACC1, SMAP2, BCAT1, AIF1L, IL2RG, CYP2E1, ABCA7, TP73, CA1, EYA1, ZMAT3, MAP2K5, NDRG1, PCDH9, ELMO1, FAH, ESYT2, DNAJC10, IGF2BP3, ABI2, ST7L, GPC6, DPH6, S100Z, RXFP1, BMAL1, OCIAD2, MS4A3, PTK7, HDAC9, ATP6V1B2, ALPK1, STRIP2, RASSF5, GAS2L3, SMAD3, LGALS12, BEND7, MTARC2, FEZ2, NHEJ1, WDR54, DENND5B, ITSN1, KCNAB2
Column: oncotarget-07-2889-s008.xlsx-Feuil1-Supplementary_table_7_AEU_events_shared_by_AraC-resistant_cells_and_fresh_AML_samples
Caption: SG1 and SG3, there was a distinct qualitative event distribution between the two groups (**Supplementary Tables 7**)

Genes (50): RPL23, CMC1, LTF, ELOVL5, SLC43A2, NT5DC2, PEF1, CPNE3, FAM13A, AVIL, HILPDA, LSM5, BRCA1, DHX32, SCN9A, NDRG1, RAD51, GINS1, STAP1, CDK18, RAB37, GAL3ST4, LAMTOR3, RANBP17, ZNF827, ABLIM1, CDCA7L, PTPRC, PLSCR4, SLC23A3, DSN1, PHC2, NDRG2, EXT2, KLHL13, NHEJ1, PBX1, CA13, ACRBP, CPXM1, HK1, MYADM, RIPK1, MBOAT2, MXI1, PRKACA, RNF220, PRSS1, ATL1, PLS1
Column: oncotarget-07-2889-s007.xlsx-Feuil1-Supplementary_table_6_AEU_events_shared_by_WT1-expressinf_cells_and_fresh_AML_samples

Genes (50): CAST, ULBP2, TP63, CD68, ADGRE2, ADARB1, ADGRE3, FAM13A, PHACTR3, LAT, MAEL, BSG, PRR5-ARHGAP8, STXBP5L, ENAH, CCDC92, TRIM38, SCIN, CRELD1, NEB, TBX3, SS18L1, DYDC1, ARHGAP8, TROAP, WAS, CD37, ESYT2, PKIB, PREX2, SH3BGR, FBN3, PRR5, EIF4A1, FAAP20, SLC49A4, WDR72, OBSL1, CLEC11A, FCMR, CPED1, PPP1R13B, ZNF233, PLEKHG5, ARFGEF2, FDFT1, VSIR, FGF13, KANK2, ARHGEF25
Column: oncotarget-07-2889-s005.xlsx-Feuil1-Supplementary_table_4_AEU_events_shared_by_DXR-_and_AZA-resistant_cells
Caption: AraC and doxorubicin was assessed with a trypan blue dye exclusion assay (Supplementary Figure **4**)

Genes (560): OGDHL, C10orf53, EIF4B, LRRC28, DPP9, KATNBL1, HID1, STK32C, DMKN, ELF4, DYNC2H1, PTEN, RBM43, RPS24, PRDM2, PTPRB, TROAP, KSR1, SORD, ZNF585B, ZFPM1, MCAM, TMEM156, TNFRSF8, MEGF6, KCNQ5, PHC2, FXYD5, PRR5, VPS13D, DAPK1, SLC43A3, PRSS1, SCOC, FNDC4, KDM6A, OSMR, KLF12, CLEC2L, SULT1A1, ADCY9, ANTXR1, ABCC11, PTPRR, RABL6, PARPBP, WT1, SETD4, NOTCH1, PHF3, EYA3, LETMD1, CACNB2, IGSF1, RABEP2, LEPR, RYR1, STK10, PTK2, CSRP1, DEF6, WAS, RBMXL1, PTPN22, DOK6, LRRC49, FYB1, DROSHA, AR, RAET1G, PHTF2, CAST, ATP6V1G2, ARHGAP6, ATP1B1, INPP5D, MRAS, ALDH6A1, DOCK2, TCIRG1, HLA-F, EPB41L1, ARHGEF6, SH3PXD2B, WDR72, SYCP2, PPFIBP1, ZNF730, HADHA, CRYZL1, PHGDH, CA1, DNAJC15, CECR2, ROBO3, FIRRM, PARP8, SH3KBP1, GNPTAB, RNF17, FBN3, SLC2A7, SVEP1, FAM9B, TSPAN18, FAAH2, SUSD4, DCBLD2, PREX2, NINL, FERMT1, KANK2, LRCH4, TLE2, TMPRSS4, PLTP, MLC1, TPMT, LAT, PDE9A, CPNE1, NUMA1, AFF2, BIN1, KLF4, ERRFI1, MXI1, MRPS28, SORBS1, SGCZ, VPS28, EIF3M, GASK1B, MZT2B, RRAGD, TBX15, UGGT2, SNX30, HAUS8, ZNF827, TF, NTRK1, PRR5-ARHGAP8, CEP290, EVI2B, SPATS2L, LRPPRC, PLEKHA5, WDR54, NAPRT, FLAD1, SEMA3D, ADGRE3, RGCC, FHIP1A, ADAMTS9, CFAP20DC, CAV2, DGKH, CT55, CRIM1, HCLS1, MYBL2, DZIP3, S100PBP, PHF11, LGALS12, SGK1, FAR2, DYRK3, GNAS, BCAM, CLK4, ADAMTSL4, ITGA2, PLBD1, ZNF626, SMAD7, GRAMD2B, WASF1, AP3S2, TP63, PI4K2B, ASIC1, MFN2, CAMTA1, PIDD1, PROM2, ADCY7, CA5B, ZNF608, AEBP1, RABGAP1L, LNX1, NDRG1, ZNF726, CBS, NCOA4, FNDC3A, TRIO, SYNE3, FIP1L1, PPIE, SLC7A8, ARAP3, ATP8B3, CEP41, GAA, PRTG, PRCP, PARD3B, DNAH3, COL4A2, GABBR2, TNFSF12-TNFSF13, CTAG2, NIPSNAP1, FAXDC2, SGSM3, KIAA1549, SLC44A5, LTBP1, FGF13, ITM2A, GFRA2, CENPE, PRKCZ, PPDPFL, BCL10, WNK2, P2RX5, MEF2B, ARHGAP25, TJP3, ITGAL, FAT2, MAML3, UNKL, TCERG1L, ZNF264, DENND5B, GAS2L3, CD68, KYNU, UPF3B, FGFR4, MAGI2, EQTN, ACSBG2, AIF1L, PLEKHA4, ARHGAP24, PRSS53, PI4K2A, PKIG, ST8SIA4, TUBA3C, CBX1, LPCAT3, MAPT, TRPM8, SWAP70, UNC13A, AKR1B1, PTPRJ, PODXL, CCDC34, CA2, CASP4, ZNF227, TPM2, RAB17, CELSR3, SLC26A11, VSTM4, CAPN3, CARD11, ACD, STRIP2, REDIC1, ITPKA, PIK3C2B, RPL10A, MYO15B, PHACTR2, DLC1, DOCK10, CPAP, CRMP1, ZBTB38, STARD9, PVRIG, GABRB3, DSTN, TLE3, PREX1, SPATA1, STMN1, MAP3K15, CD226, RASSF5, EVC, KRT15, FGFR3, ATP5IF1, CDC25B, LMF1, ACRBP, TGFBR3, CD163L1, SLC41A1, MS4A3, STAB2, WDR31, TMEM201, LY75, ENPP3, MCF2L2, NHS, NSD2, CYRIA, SMAD3, TPTE, POF1B, LPAR5, IL23R, KLHL7, GPR158, APOL4, SMAD6, MACROH2A1, SPATA20, GRHPR, SRPX, NOSTRIN, FXYD6, GAB3, PPP1R17, CCSAP, GCKR, ZNF780B, COL15A1, ST7, EPB41L3, PMEL, ERGIC1, ZSWIM8, SLC49A4, TLE4, SSX3, CACNA2D2, ERC2, ZNF432, COBLL1, SSX1, ZNF613, S100A10, GRK3, LRGUK, OSCP1, BAIAP3, TANC1, SLC25A43, VAV1, ESYT2, TADA2A, TEX9, FMNL2, GGT1, TCF7L2, PAGE2B, UPF1, PMP22, TEAD1, PPFIBP2, NDUFV1, PCYT2, SRXN1, MYO16, RADIL, MET, TRPV6, KIF1A, MYOM2, PAFAH1B1, WARS1, UNC119, RAET1L, SPARC, PAGE5, ENAH, TBC1D9, SNUPN, DNMT3A, SLC7A7, FRYL, RANBP3L, MRPL45, CYB5R2, RASGRP2, PRKN, FAM178B, LMNA, RPL32, TMEM163, MORC1, ZBTB10, NCAPG, EVC2, ULBP2, PRDM15, RUSC1, ABHD2, SHCBP1, FGD1, SMCO4, ODF2L, FANCI, DIRAS3, TRAIP, MEIS3, KCNIP4, PLOD2, EMILIN2, SPINT1, WWC2, ZNF419, ARHGAP8, DNM1, ABCA6, KRCC1, CDCP1, MED12L, MYO1F, ITGAX, SEZ6L2, NR3C1, GPD1L, USP1, LCMT1, FAM53B, COLGALT2, STXBP5L, PELI1, FGD3, DGCR8, AGBL3, PBXIP1, FDFT1, COL7A1, ADAMTS10, FOCAD, PHF21A, ITGA2B, NETO2, TSHZ1, GDPD2, XAGE3, FHL2, SLC22A4, DTNB, CD37, STAG3, PDLIM2, CASP9, ZNF385D, ZNF43, PLEKHG5, SETD7, PIK3R1, ZMAT3, RIPOR3, ZNF548, LAMB1, TBX3, SLC16A4, MAGED2, SCIN, FSTL5, NCALD, CMTM7, ADD1, RTEL1, PKHD1, TIMP3, PTGS1, LDLRAP1, TAC4, DAB2, FBXO16, P4HA1, FLT1, VEPH1, MID1, CALN1, DONSON, TEX14, CPNE5, ACACB, ZSWIM5, APC2, CUEDC1, PRKRA, PTK7, LAMB3, PLPP2, BSG, CCM2, NOP9, CACNA2D4, EPHA8, P4HTM, RSPH6A, ADGRE2, PTPDC1, IP6K2, PRNP, ATM, THBD, ZNF233, CRYBB3, AGBL2, PXYLP1, ESAM, BHMT, INSYN2B, NEBL, GDPD4, KREMEN1, MTPAP, PGPEP1, CATSPERB, ANKEF1, TSC22D2, TNFSF12, BMX, PFKFB2, MRC2, MUC5B, NOTCH2, ATP2A3, KIF21A, ZBTB48, RPS4Y1, GALT, INPP5J, SDCBP2, SMARCD3, CERS4, MAEL, IL12RB2, DNAH5, FN1, NPL, MAOA, ATP1A3, DGKQ, ATAD3A, TAOK1, CD9
Column: oncotarget-07-2889-s003.xlsx-Feuil1-Supplementary_table_2_AEU_events_shared_by_AraC-_and_DXR-resistant_cells; oncotarget-07-2889-s003.xlsx-GenesUniques-Symbol
Caption: The distribution of AEU events shared by the three cell lines is represented in **Supplementary Tables 2**

Genes (55): TNS1, BAZ2A, DUSP3, ZMYND15, CYFIP2, NSUN2, DLG4, CDA, CERCAM, PLS1, RPGRIP1, E2F5, NT5DC2, GBP4, CA13, PDE7B, SCAPER, TP53I11, SGO2, LAMA3, PLSCR4, TREML2, TNRC6A, CD101, DPEP2, STARD9, SLC26A8, NEGR1, IL16, CLASP2, DAPK1, ABLIM1, PTAFR, MAMDC2, FAM81B, CAPN3, VIM, RIPK1, SLC45A4, ZNF827, OVCH1, MTCL2, RRP12, KCNE1, MYH10, CA1, SMARCD3, PTPRM, FKBP9, SRGAP3, FEZ2, NDRG1, PEX26, ENPP2, MAT2B
Column: oncotarget-07-2889-s006.xlsx-Feuil1-Supplementary_table_5_AEU_events_shared_by_DEK-expressinf_cells_and_fresh_AML_samples
Caption: shWT1 cells, AraC-, DXR- and AZA-resistant cells and fresh AML samples from SG1, respectively (**Supplementary Tables 5**)

Genes (80): U2AF1, CBFB, SRSF2, PTPN11, EED, CCNA1, BCORL1, TLR9, KLF6, CDKN2A, RUNX1, DNMT3A, CBLB, ARRB1, ITGAL, KDM6A, ACE, MLH1, SH2B3, TET2, SF3A1, MPL, ARNT, CDKN2B, PRPF40B, SPHKAP, CEBPZ, FANCI, U2AF2, HSP90AA1, SMC1A, SF3B1, KIT, FLT3, KRAS, SPARC, GPX3, PIM2, SF1, SUZ12, NME1, PIM1, NF1, PICALM, KLF2, TP53, EZH2, CDK1, NRAS, ATP5F1B, CDKN1A, CEBPA, RAD51C, CKMT2, LYN, CBL, PHF6, MAPK8, IDH2, IDH1, LCN2, TNFAIP3, FGR, XRCC3, ASXL1, ABL1, JAK2, NPM1, RARA, NAT2, WT1, ABCA3, SETBP1, ANGPT2, CASP9, FASLG, ZRSR2, ETV6, SELP, B3GNT5
Column: oncotarget-07-2889-s011.xlsx-Feuil1-Supplementary_Table10_Disrtibution_of_AEU_events_in_gene_frequently_mutated_in_AML
Caption: and patient-derived samples. We randomly selected 40 genes that are frequently mutated in AML (**Supplementary Table 10**)

Genes (155): GAS2L3, SPATA20, SHCBP1, KPNA5, FAXDC2, PRKAG2, CYP11A1, COL4A5, TMED7, DNM1, PPFIBP1, ZNF300, PI4K2A, TCTN3, FHL2, TTC23, DPY19L3, CD81, AIF1L, AGER, LGALS12, STOML2, ADAMTS6, ABI2, ZC4H2, TMEM273, CPVL, FXYD5, STXBP5L, ESPL1, PABPC1L, TRIOBP, SIAE, NOL6, SPATA1, SYCP2, CRIM1, DIAPH3, ESYT2, EPSTI1, ABLIM1, LAMC1, RECK, CYRIA, RPL32, GIN1, TRIO, MRC2, SLC49A4, SACK1D, SPARC, PTPRR, PHC2, TSPAN33, KIAA0930, DAPK1, DENND11, STARD9, KIF2C, PRMT2, ALDH1A1, PTK2, PTK7, AUNIP, IL18R1, PAK6, FAM13A, DENND5B, DLC1, RPS9, GNB5, CLU, RPL12, HK1, TMED7-TICAM2, ZNF827, CYFIP1, TBC1D32, PHACTR1, SLC11A1, GALT, SLC16A1, TTLL1, PREX2, RGCC, TANC1, ZWINT, SNCA, SMAD3, DIS3L2, RASSF5, ARAP3, CDK18, TPM1, RPL5, TF, NIPSNAP1, AGTRAP, SCD5, CHCHD3, PIK3C2B, ZBTB10, NT5DC4, SDC2, DBNL, HLA-F, CA1, CIT, PPFIBP2, ZNF367, STRIP2, CENPE, ZMAT3, ZNF432, ARAP1, RPS6KA1, TCL1A, PLEKHA5, STAT1, ENAH, TNS1, PDK2, PMP22, WDR54, GSTM3, BBOF1, SWT1, ABCA6, TNFAIP2, CD276, ACSF2, VPS35L, RECQL5, ADGRA2, LRRC41, CP, CLSPN, TICAM2, DDX20, BIN1, GALNT5, TCN1, LBR, SGO2, SHANK3, PRR7, PLBD1, SELENOP, IL16, TNFAIP8, TTK, ROBO3, PDE9A, ZDHHC23, ADAM22
Column: oncotarget-07-2889-s009.xlsx-Feuil1-Supplementary_table_8_AEU_events_shared_by_DXR-resistant_cells_and_fresh_AML_samples
Caption: altered at the level of whole gene expression (Figure 3A). The values were 9, 37**8**

Genes (81): ARPP21, GADL1, AIM2, ZFPM2, DLG4, RCN1, RPGRIP1, SVIL, C3orf62, HAUS8, TIMP2, GBP2, HPCAL1, ADD3, PREX2, HLA-E, DBN1, MROH7, RPIA, MYBL1, PDE5A, PPIL4, MBOAT7, PLAC8L1, MYO7A, NUP210L, STAR, MAPKAPK3, TF, BICDL1, DNAJB5, CSTPP1, MCC, HERC6, OGDH, MATR3, CPZ, SERPINI1, DEK, HERC2, HMCN1, SQSTM1, CCDC171, NDRG1, NUBP2, TRPM6, TWF1, TECR, PRRT1, SPEF1, ARR3, KCTD16, FAXDC2, EXO1, ZNF331, NPHP4, AVIL, ERLIN1, ECHDC1, MAP1B, RIPK1, HSPB7, CFAP20DC, GPR78, IFT80, PPARG, PLS1, CTSB, HEATR1, SHLD1, HSD17B13, FBN2, MEN1, CACNB1, OSGEP, RRP1B, IGFBP7, HNRNPK, CAPS2, FN1, SERINC2
Column: oncotarget-07-2889-s002.xls-Feuil1-Supplementary_table_1_AEU_events_shared_by_DEK_and_WT1-expressing_cells; oncotarget-07-2889-s002.xls-Feuil3-Supplementary_table_1_DEK_and_WT1-dependent_AEUs
Caption: share 99 exon events with the same regulation that were harbored by 83 genes (**Supplementary Table 1**)

Paper: PMC4823079
